Gene lists read by software from the paper's tables and supplementary files (Rummagene). Names were converted to human gene symbols, whatever the organism studied; row order is not kept.

Genes (19): BEX1 BEX2 CADM1 CHD7 CHGB CHRNA3 CKB DST KIF5C MAP1B MAP7 NEFL NEFM NRCAM PCP4 PPFIA2 SEPTIN4 STMN2 SYT1
Column: 41467_2022_30968_MOESM10_ESM.xlsx-Non-cell_type_specific_genes-c5_19_genes
Caption: genes for each cell-type clusters into a set of cell type-specific genes (ranging from 4**7**)  Supplementary Data 7

Genes (34): ACTN4 B2M CAMK2N1 CD2AP CHGA CHGB CTSD DAB2 EFNA1 ERBB3 ETS2 FTL GAPDH GDF15 HLA-A HLA-C IL32 JUP KLF5 KLF6 MAF MGST1 MME MSMO1 MYO6 P4HB RAB11FIP1 RBM47 S100A11 SELENOP SLC40A1 SPINT2 TNFSF10 TUBA1C
Column: 41467_2022_30968_MOESM10_ESM.xlsx-Non-cell_type_specific_genes-c6_35_genes
Caption: genes for each cell-type clusters into a set of cell type-specific genes (ranging from 4**7**)  Supplementary Data 7

Genes (47): A2M ACTN4 AFAP1L1 ANXA1 APLP2 ATF3 B2M CALD1 CALM1 CCND1 CD2AP CHD7 CXCL8 DAB2 EFNA1 EFNB2 EMP1 ETS2 FILIP1 FOSB HLA-A HLA-C IFI16 IGFBP2 IGFBP3 ITGA6 JUN JUP KLF6 LAMA4 LRRFIP1 MAF MCAM MKI67 MME MYO6 NES PALMD PMAIP1 PRSS23 SCN9A THBS1 TMSB4X TNFSF10 TPM3 TUBA1C WWTR1
Column: 41467_2022_30968_MOESM10_ESM.xlsx-Non-cell_type_specific_genes-c7_49_genes
Caption: genes for each cell-type clusters into a set of cell type-specific genes (ranging from 4**7**)  Supplementary Data 7

Genes (24): BGN CCN2 COL14A1 CTSD DAB2 ELN FOS ID4 JUN LUM MFAP4 MGP MMP14 MMP2 PCOLCE PRRX1 PRSS23 RPS25 S100B SERPINE2 SLC40A1 SOX5 SPINT2 THBS1
Column: 41467_2022_30968_MOESM10_ESM.xlsx-Non-cell_type_specific_genes-c8_24_genes
Caption: genes for each cell-type clusters into a set of cell type-specific genes (ranging from 4**7**)  Supplementary Data 7

Genes (31): A2M ANXA1 ATF3 BGN CALD1 CCN2 COL14A1 CXCL8 ELN EMP1 FOS FOSB FTL IFI16 IGF2 IGFBP3 JUN LAMA4 LGALS1 LUM MFAP4 MGP MMP14 MMP2 P4HB PCOLCE PRRX1 S100A11 SELENOP SERPINE2 WWTR1
Column: 41467_2022_30968_MOESM10_ESM.xlsx-Non-cell_type_specific_genes-c9_32_genes
Caption: genes for each cell-type clusters into a set of cell type-specific genes (ranging from 4**7**)  Supplementary Data 7

Genes (12): CDH15 CDKN1C IGF2 KLHL41 LGALS1 MKI67 NEB RPS25 SCN9A SGCA TNNT1 TOP2A
Column: 41467_2022_30968_MOESM10_ESM.xlsx-Non-cell_type_specific_genes-c10_12_genes
Caption: genes for each cell-type clusters into a set of cell type-specific genes (ranging from 4**7**)  Supplementary Data 7

Genes (207): A2M ACADVL ACO2 ACTA2 ADD3 AGT AHNAK AKR7A2 ALDH9A1 ALDOC ANXA1 ANXA5 ANXA6 AP1S2 APLP2 APOE ARL6IP5 ARLN ATP1B1 ATRAID B2M BDH2 BLVRB BMP7 BSG C1orf54 CA2 CALD1 CALR CANX CBR1 CCND1 CD44 CD59 CD63 CD81 CD9 CD99 CDO1 CEBPD CETN2 CHCHD10 CHPF CHPT1 CIB1 CKB CLDN5 CLIC1 CLU CNN3 CPE CRYAB CRYL1 CST3 CSTB CTNNA1 CTSD CTSH CXXC5 CYSTM1 DARS1 DAZAP2 DBI DECR1 DHRS7 DKK3 DNER DNPH1 DPCD DST ECHS1 ECI2 ELN EMC2 EZR FABP7 FERMT2 FEZ1 FOS FSTL1 FXYD6 GCSH GJA1 GNG12 GNG5 GPM6A GPX1 GRN GSN HDDC2 HES1 HIGD2A HMGCS1 HMGN3 HSD17B12 HSDL2 HSPB1 HSPE1 ID1 ID2 ID3 IDH2 IFI27L2 IFITM2 IFITM3 IGFBP7 IQGAP2 ITGA6 ITM2B ITM2C JUN JUNB KIF9 LGALS1 LGALS3 LGALS3BP LITAF LMNA MDK METRN MGST1 MICOS13 MORN2 MPC1 MSI2 MSMO1 MT2A MYO10 NDUFAF3 NDUFB1 NDUFB5 NDUFC1 NES NFE2L2 NIPSNAP2 NME4 NPC2 NTRK2 OAT PBXIP1 PDIA6 PDLIM3 PDLIM4 PDLIM7 PGAM2 PHGDH PLAAT3 PLEKHA5 PLTP POLR2L PRDX6 PSAP PSAT1 PSME1 PSME2 PTGDS PTN PTTG1IP QKI QPRT RAB13 RCN1 RHOA RHOC RPL22L1 RPS27L S100A10 S100A13 S100A16 SAT1 SCD SCP2 SDC2 SEC11A SELENOK SELENOP SELENOW SERPINB6 SERPINH1 SESN3 SOX2 SOX6 SOX9 SPAG16 SPARC SPARCL1 SQSTM1 SRI TFPI TIMP1 TIMP2 TM7SF2 TMBIM6 TMEM123 TMEM256 TNFRSF1A TPBG TPPP3 TSPAN3 TTYH1 TUBB2B VIM WLS ZFHX4 ZFP36 ZFP36L1 ZIC1
Column: 41467_2022_30968_MOESM10_ESM.xlsx-Non-cell_type_specific_genes-CC1_210_genes
Caption: genes for each cell-type clusters into a set of cell type-specific genes (ranging from 4**7**)  Supplementary Data 7

Genes (225): ACADVL ACO2 ADAMTS1 ADD3 AFG3L2 AKAP13 AKAP9 AKR7A2 ALDH9A1 ANXA1 ANXA2 ANXA4 ANXA5 AP1S2 APLP2 ARHGAP18 ARL1 ARLN ATP1B1 ATP6V1D ATRAID ATXN2 ATXN7L3B B2M BDH2 BMP7 CA2 CALML4 CANX CAST CBR1 CCN1 CCND1 CD164 CD46 CD59 CD63 CDKN1A CDO1 CDS1 CETN2 CHCHD10 CHD4 CIB1 CIRSR CLDN5 CLU CNN3 COLEC12 COPB1 COPB2 COX14 COX16 CRABP2 CST3 CSTB CTNNAL1 CTSD CYP27A1 CYSTM1 DAB2 DAD1 DECR1 DKK3 DNPH1 DPCD DUSP1 DYNC2I2 DYNLL1 ECI1 EGR1 EMC2 EPHX2 ERLEC1 EZR FABP6 FOS FSTL1 FTH1 GCC2 GCHFR GJA1 GLO1 GNG5 GNS GOLGA4 GOLGB1 GOLM2 GPX1 GSTK1 GSTP1 HDDC2 HDGF HDLBP HES1 HIGD2A HMGN3 HNRNPF HOOK1 HSD17B12 HSDL2 HSP90B1 HSPA4 HSPB1 HSPD1 HSPE1 ID1 ID3 IFI27L2 IFITM3 IGFBP7 INSIG1 IQGAP1 IQGAP2 ISCU ITM2B ITM2C JAK1 KIF9 KRT18 KTN1 LAMB1 LARP7 LMAN1 LMNA LPGAT1 LRRFIP1 MAN1A2 MATR3 MDM2 METRN MORN2 MPC1 MRPL23 MSI2 MYL12A MYO10 MYOF NDUFAF3 NDUFB1 NDUFB5 NDUFC1 NFE2L1 NIPSNAP2 NPC2 NUCB2 OSBPL8 PALMD PARM1 PBXIP1 PCBD1 PCM1 PDIA3 PDLIM5 PHACTR2 PKM PLAAT3 PLTP POLR2L PPCS PPIC PRKAR1A PRNP PSAP PTGR1 RAB11FIP1 RARRES2 RBM47 RBP1 REST ROMO1 RPS27L SCAF11 SDC2 SELENOM SELENOW SENP6 SERPINF1 SH3KBP1 SLC12A2 SLC3A2 SLK SMARCA1 SMARCA5 SPAG16 SPARC SPART SPATS2L SPINT2 SSB STIM2 SULF1 SYAP1 SYNE1 TAX1BP1 TCEAL9 TEAD1 TM7SF2 TM9SF2 TMBIM6 TMCO1 TMEM123 TMEM98 TMF1 TMX4 TOB1 TPBG TPD52L1 TPPP3 TRAM1 TSPAN3 TSPAN6 TSTD1 TTR TUBB4B UBXN4 VCL WASL WLS YBX3 ZFP36 ZFP36L1 ZFP36L2 ZIC1 ZNF106
Column: 41467_2022_30968_MOESM10_ESM.xlsx-Non-cell_type_specific_genes-CC2_226_genes
Caption: genes for each cell-type clusters into a set of cell type-specific genes (ranging from 4**7**)  Supplementary Data 7

Genes (91): ALDOA ALDOC ARPP21 ARRDC3 ATAT1 ATP6V0B ATP6V1G2 BASP1 BEX1 BEX5 BNIP3 BNIP3L CAMK2N1 CCNI CELF4 CPE CRMP1 CYCS DCX DDIT4 DNER DPYSL3 EIF1B ELAVL3 ELAVL4 ENO1 ENO2 FABP7 FAM162A FEZ1 GADD45G GPC2 GPM6A GSTA4 H1-0 H3-3A HILPDA ID2 IGFBP2 INA JPT1 MAP1B MAP2 MARCKSL1 MEF2C MEIS2 MLLT11 MLLT3 NCAM1 NEFM NREP NRN1 NSG1 PAFAH1B3 PALMD PCSK1N PFDN2 PGAM1 PGK1 PKM RAB3A RBFOX2 RPS26 RTN1 RTN4 SCG3 SEC61G SEZ6L2 SNAP25 SOX11 SOX4 STMN1 STMN2 STMN4 SYT1 TAGLN3 TCF4 TERF2IP TMSB10 TMSB15A TPI1 TSPAN13 TTC3 TUBA1A TUBB TUBB2A TUBB2B VAMP2 WSB1 YWHAQ ZNF428
Column: 41467_2022_30968_MOESM10_ESM.xlsx-Non-cell_type_specific_genes-CC3_94_genes
Caption: genes for each cell-type clusters into a set of cell type-specific genes (ranging from 4**7**)  Supplementary Data 7

Genes (62): ALDOA ANXA5 ARF4 ARLN ATF4 BNIP3 BNIP3L BTG1 CANX CCNG1 CD63 CD9 CDKN1A CEBPB CHPF CLU DARS1 DDIT3 DDIT4 DLK1 EIF1 ENO1 ENO2 FAM162A FTL GADD45A GAPDH HERPUD1 HILPDA HSPA5 HSPA9 HSPB1 IGFBP2 INSIG2 LDHA NPC2 NUPR1 P4HA1 P4HB PGAM1 PGK1 PHGDH PKM PSAT1 PTN RCN1 RPS27L SAT1 SERP1 SERPINH1 SLC2A3 SLC3A2 SOX2 SQSTM1 TPI1 TRIB3 TTYH1 VEGFA VIM WDR45B WSB1 ZFP36L1
Column: 41467_2022_30968_MOESM10_ESM.xlsx-Non-cell_type_specific_genes-CC4_64_genes
Caption: genes for each cell-type clusters into a set of cell type-specific genes (ranging from 4**7**)  Supplementary Data 7

Genes (59): ACTB AP1S2 ATAT1 BASP1 BEX1 BTG1 CCNI CELF4 CRMP1 DCX DPYSL3 EEF1A1 ELAVL3 ELAVL4 FTH1 FXYD6 GPC2 GPM6A GSTA4 H3-3A INA JPT1 MAP1B MAP2 MARCKSL1 MEIS2 MLLT11 NCAM1 NNAT NREP NSG1 PAFAH1B3 PCSK1N PTMA RBFOX2 RPL18A RPL21 RPL7 RTN1 SCG3 SOX11 SOX4 STMN1 STMN2 STMN4 SUMO2 SYT1 TAGLN3 TERF2IP TMSB10 TMSB15A TTC3 TUBA1A TUBB TUBB2A TUBB2B VAMP2 YWHAQ ZNF428
Column: 41467_2022_30968_MOESM10_ESM.xlsx-Non-cell_type_specific_genes-CC5_61_genes
Caption: genes for each cell-type clusters into a set of cell type-specific genes (ranging from 4**7**)  Supplementary Data 7

Genes (263): ABCF1 ACBD3 AFG3L2 AKAP1 AKAP13 AKAP9 ALDOA ANKRD10 ANP32B ANXA11 ANXA2 ANXA6 ARL6IP5 ARLN ARMCX3 ARPP21 ATF3 ATF4 ATP1A1 ATP2B1 ATP5ME ATXN2 ATXN7L3B BAZ1B BCAT1 BCCIP BTG1 BTG2 C11orf96 CALU CAPN6 CAST CAVIN1 CBX3 CCDC59 CCDC8 CCN1 CCNG1 CCNL1 CD63 CDH15 CDKN1A CDKN1C CEBPD CHD4 CHRNA1 CLCN5 CNN3 COL16A1 COL1A2 COPS2 COX16 CRYAB CXXC5 DCN DDX21 DEK DLK1 DMD DNAJB4 DNAJC2 DNTTIP2 DST ECHS1 ECI1 ECPAS EEA1 EGR1 EIF3A EIF5B EMP2 ENAH EPB41L2 ERBB3 EYA4 FGF7 FOS FXR1 GADD45A GDF15 GLO1 GNAS GNG5 GOLGA4 GOLGA8A GOLGA8B GOLGB1 H4C3 HDGF HDLBP HEXIM1 HNRNPD HNRNPM HNRNPU HSP90B1 HSPA4 HSPB1 IGF2 IL32 ILF3 ISCU ITGA6 ITGA7 ITGB1 JSRP1 KIF5B KLF5 KLHL41 KRR1 KTN1 LAMA2 LARP7 LGALS1 LIMA1 LMNA LMO7 LRRFIP1 MAN1A2 MAP4 MATR3 MDM2 MEF2C METAP2 MICOS13 MLLT3 MRPS35 MYADM MYL12A MYL12B MYOF NAP1L1 NAV3 NCOA1 NEB NEFM NES NFE2L1 NNAT NOP53 NOP58 NPNT NR4A1 NRIP1 NSA2 NUCKS1 NUCLEOLIN NUFIP2 PABPC1 PABPC4 PALLD PALMD PARD3 PBXIP1 PDGFA PDLIM3 PDLIM4 PDLIM5 PDLIM7 PDZRN3 PGAM2 PLEKHA4 PMAIP1 PNN POLR2L PPFIBP1 PPP1R12A PPP1R15A PRDX6 PRKAR1A PRKG1 PRNP PRPF38B PRPF40A PRRC2C PSMA6 PSME1 PTGDS PTPN11 QKI RBFOX2 RBM25 RBP1 REST RHOBTB3 RIOK3 ROMO1 RPF2 RPL38 RPS21 RPS27L RPS29 RPS4Y1 RSL1D1 RSRC2 RTN4 S100A11 S100A13 SBDS SCAF11 SEC31A SELENOW SERBP1 SERPINF1 SERTAD1 SGCA SGCD SH3GLB1 SH3PXD2A SIX1 SKAP2 SLC25A3 SLC40A1 SLK SMARCC1 SMARCE1 SOX6 SPARC SPATS2L SPCS3 SPTBN1 SSPN STIM2 STK3 SVIL SYNCRIP SYNGR2 TAF1D TBL1XR1 TCF12 TEAD1 TMT1A TNFRSF12A TNNT1 TOMM20 TPM1 TPM2 TPM3 TPT1 TSPAN3 TSTD1 TTN TUBA1C TUBB6 TUT4 TXNIP UACA UQCRQ USO1 VCL VGLL3 WBP11 WWTR1 YBX3 YES1 YME1L1 YTHDC1 ZC3H13 ZFAND5 ZFP36L1 ZNF106 ZNF622 ZNF90 ZRANB2
Column: 41467_2022_30968_MOESM10_ESM.xlsx-Non-cell_type_specific_genes-CC6_268_genes
Caption: genes for each cell-type clusters into a set of cell type-specific genes (ranging from 4**7**)  Supplementary Data 7

Genes (91): ACTB ANP32B BSG CCNG1 CD99 CKB CKS2 CLIC1 CTNNAL1 DBI DEK DYNC2I2 DYNLL1 ECI2 EEF1A1 EEF1D ENO1 FBL FUS GAPDH GCSH GLO1 GNG5 GSTP1 H3-3A H4C3 HDGF HMGN3 HNRNPD HNRNPF HNRNPM HSP90B1 HSPB1 HSPD1 HSPE1 ID3 IDH2 LDHA LGALS1 MARCKSL1 MDK MEST MGST1 MZT1 NAP1L1 NASP NES NME4 NUCKS1 PDIA6 PHGDH PKM PRDX6 PSAT1 PSME2 PTMA PTN RAB13 RBMX RCN1 RHOA RPL12 RPL14 RPL18A RPL21 RPL22L1 RPL7 RPLP0 RPS26 RPS6 SEC11A SFPQ SLC25A6 SMC2 SOX2 SRI SSB STMN1 SUMO2 TMEM123 TMEM256 TMEM98 TMSB15A TPI1 TPM4 TTYH1 TUBB TUBB4B U2AF1 VIM ZFP36L1
Column: 41467_2022_30968_MOESM10_ESM.xlsx-Non-cell_type_specific_genes-CC7_91_genes
Caption: genes for each cell-type clusters into a set of cell type-specific genes (ranging from 4**7**)  Supplementary Data 7

Genes (20): BTG1 BTG2 CKB EEF1D GADD45G GNG5 HSPB1 MDK NOP53 RHOBTB3 RPS27L RPS4Y1 SLC25A6 SOX2 SOX4 SRI TCF12 TFDP2 TMEM123 ZEB1
Column: 41467_2022_30968_MOESM10_ESM.xlsx-Non-cell_type_specific_genes-CC8_20_genes
Caption: genes for each cell-type clusters into a set of cell type-specific genes (ranging from 4**7**)  Supplementary Data 7

Genes (369): A2M ABCF1 ACBD3 ACIN1 ACTA2 ACTR2 ADAMTS1 ADD3 AHNAK AKAP13 AKAP9 ANKRD10 ANP32B ANXA1 ANXA2 ANXA5 ANXA6 APOE ARL1 ARL5B ATF3 ATF4 B2M BAZ1B BCAT1 BCCIP BOD1L1 BPTF BRD2 BST2 BTG1 BTG2 C11orf96 C1orf54 CALD1 CALR CALU CANX CAPN6 CAST CAVIN1 CBX3 CCDC59 CCDC8 CCN1 CCND1 CCND2 CCNL1 CD164 CD44 CD63 CD81 CD99 CDH15 CDKN1C CEBPB CEBPD CFI CHD2 CHD4 CHRNA1 CLCN5 CLINT1 CNN3 COL16A1 COL1A2 COLEC12 COPB1 COPS2 CRABP2 CTSB CXCL2 DAB2 DCN DDIT3 DDX21 DLK1 DMD DNAJB1 DNAJB4 DNAJC2 DNTTIP2 ECPAS EEA1 EGR1 EIF3A ELN EML4 EMP2 ENAH EPB41L2 EPS8 ERLEC1 EYA4 FBL FBLN1 FCGRT FERMT2 FGF7 FMR1 FOS FOSB FSTL1 FUS FXR1 GADD45A GATAD1 GCC2 GFPT1 GNAS GNG12 GNL3 GOLGA2 GOLGA4 GOLGA8A GOLGA8B GOLGB1 GOLIM4 GOLM2 GPC3 GSN H4C3 HDLBP HES1 HNRNPD HNRNPM HNRNPU HSP90B1 HSPA5 HSPA9 HSPB1 IER2 IER3 IFITM2 IFITM3 IGF2 IGFBP7 ILF3 IQGAP1 ITGA7 ITGB1 ITM2C JAK1 JMJD1C JSRP1 JUN JUNB JUND KDELR1 KDELR2 KDM5A KLF4 KLF5 KLF6 KLHL41 KRR1 KTN1 LAMA2 LAMB1 LAPTM4A LGALS1 LGALS3 LIMA1 LITAF LMAN1 LMNA LRRFIP1 MAFF MAN1A2 MAP4 MATR3 MBNL1 MCL1 MDK MEST METAP2 MLEC MYADM MYL12A MYLIP MYO1B NAP1L1 NASP NAV3 NCOA1 NCOA7 NEB NES NET1 NFE2L1 NFE2L2 NFKBIA NFKBIZ NOP53 NOP58 NPC2 NR4A1 NRIP1 NSA2 NTRK2 NUCB2 NUCKS1 NUCLEOLIN NUFIP2 NUPR1 OPTN OS9 OSBPL8 P4HA1 P4HB PABPC1 PABPC3 PABPC4 PALLD PARD3 PARM1 PCM1 PDCD4 PDIA3 PDIA4 PDZRN3 PHACTR2 PHF3 PIK3R1 PLEKHA4 PLOD2 PNN PPFIBP1 PPIB PPIC PPP1R12A PPP1R15A PRKG1 PRP4K PRPF38B PRRC2C PTN QPRT RAB13 RARRES2 RBBP6 RBFOX2 RBM25 RBMX RBP1 RCN1 REST RHOB RHOBTB3 RHOC RIOK3 RND3 RPL12 RPL14 RPL22L1 RPL38 RPLP0 RPN1 RPS21 RPS29 RPS4Y1 RPS6 RRBP1 RSL1D1 RSRC2 S100A10 S100A11 S100A13 S100A6 SBDS SCAF11 SDC2 SEC31A SELENOM SELENOP SENP6 SERBP1 SERPINF1 SERPINH1 SERTAD1 SESN3 SFPQ SGCA SGCD SH3GLB1 SH3KBP1 SH3PXD2A SIX1 SLC25A3 SLC25A6 SLC2A3 SLC39A7 SLC40A1 SLK SMARCA1 SMARCA5 SMARCC1 SMARCE1 SMC2 SP100 SPARC SPARCL1 SPART SPATS2L SPCS3 SPTBN1 SQSTM1 SSPN STAT3 STK3 SULF1 SVIL SYNCRIP SYNE1 TAF1D TCEAL9 TCF12 TCF4 TCF7L2 TENT5A TFDP2 TFPI TIMP1 TIMP2 TM9SF3 TMF1 TMX4 TNFRSF1A TNNT1 TPM1 TPM2 TPM3 TPM4 TPT1 TRAM1 TRIB3 TTN TUBA1C TUBB6 TUT4 TXNIP U2AF1 UACA UBXN4 UFM1 UGCG USO1 VCL VEGFA VGLL3 VIM WBP11 WLS WWTR1 XBP1 YBX3 YES1 YME1L1 YTHDC1 ZC3H13 ZEB1 ZFAND5 ZFHX4 ZFP36 ZFP36L1 ZFP36L2 ZNF106 ZNF90 ZRANB2
Column: 41467_2022_30968_MOESM10_ESM.xlsx-Non-cell_type_specific_genes-CC9_375_genes
Caption: genes for each cell-type clusters into a set of cell type-specific genes (ranging from 4**7**)  Supplementary Data 7

Genes (68): ALDOA ALDOC ARF4 ARL1 ARMCX3 ARRDC3 ATP6V0B ATP6V1D ATP6V1G2 BEX5 BNIP3 BNIP3L CIB1 CKS2 COPB2 COX14 CYCS DAD1 DDIT3 DDIT4 DNAJC3 EIF1 EIF1B ENO2 FAM162A FTL GNL3 GOLGA2 H1-0 HERPUD1 HILPDA HMGCS1 HSPA5 HSPA9 INSIG1 INSIG2 KDELR2 LAPTM4A MPC1 MSMO1 MZT1 NEU1 NRN1 P4HB PFDN2 PGK1 RAB3A RPF2 RPL21 SCD SEC31A SEC61G SELENOK SELENOM SERP1 SLC39A7 SLC3A2 SNAP25 SPINT2 TERF2IP TM9SF2 TMCO1 TMF1 TSPAN13 UFM1 VAMP2 WDR45B ZNF622
Column: 41467_2022_30968_MOESM10_ESM.xlsx-Non-cell_type_specific_genes-CC10_70_genes
Caption: genes for each cell-type clusters into a set of cell type-specific genes (ranging from 4**7**)  Supplementary Data 7

Genes (298): ABCF1 ACBD3 ACIN1 ACTR2 ADD3 AGT AKAP1 AKAP9 ANP32B ANXA11 ANXA2 ANXA4 ANXA5 APLP2 ARHGAP18 ARL5B ARLN ATF3 ATP1A1 ATP1B1 ATP2B1 ATP5ME B2M BLVRB BOD1L1 BPTF BRD2 BST2 BTG1 BTG2 CALML4 CALR CAMK2N1 CANX CAST CCND1 CCND2 CCNL1 CD164 CD46 CD63 CD9 CDKN1A CDKN1C CDS1 CFI CHCHD10 CHD2 CHD4 CHPT1 CIB1 CIRSR CLIC1 CLINT1 COX16 CRYL1 CST3 CTNNA1 CTSB CTSD CTSH CXCL2 CYP27A1 CYSTM1 DAB2 DAZAP2 DBI DDIT3 DECR1 DEK DHRS7 DNAJB1 DNAJC2 DNAJC3 DNPH1 DST DUSP1 ECI1 ECPAS EEA1 EGR1 EIF3A EIF5B EML4 EPHX2 EPS8 ERBB3 EZR FABP6 FBLN1 FCGRT FMR1 FOS FOSB FTL GADD45A GATAD1 GCC2 GCHFR GDF15 GFPT1 GNG12 GNG5 GNS GOLGA4 GOLGB1 GOLIM4 GPC3 GRN GSTK1 GSTP1 H4C3 HDGF HDLBP HES1 HEXIM1 HNRNPD HNRNPU HOOK1 HSD17B12 HSP90B1 HSPA5 HSPD1 ID1 IER2 IER3 IL32 INSIG1 IQGAP1 ITGA6 ITGB1 ITM2C JMJD1C JUN JUNB JUND KDELR1 KDELR2 KDM5A KIF5B KLF4 KLF5 KLF6 KRT18 KTN1 LAMB1 LARP7 LGALS3 LGALS3BP LIMA1 LMAN1 LMO7 LPGAT1 LRRFIP1 MAFF MAN1A2 MATR3 MBNL1 MCL1 METAP2 MGST1 MLEC MRPL23 MRPS35 MT2A MYL12A MYL12B MYLIP MYO1B NCOA7 NET1 NEU1 NFE2L2 NFKBIA NFKBIZ NOP58 NPC2 NPNT NRIP1 NSA2 NUCLEOLIN NUFIP2 OAT OPTN OS9 P4HB PABPC1 PABPC3 PABPC4 PCBD1 PDCD4 PDGFA PDIA3 PDIA4 PDIA6 PDLIM5 PHF3 PIK3R1 PLEKHA5 PLOD2 PMAIP1 PPCS PPIB PPP1R15A PRP4K PRPF40A PRRC2C PSMA6 PSME1 PSME2 PTGR1 PTPN11 PTTG1IP QPRT RAB11FIP1 RAB13 RBBP6 RBM25 RBM47 REST RHOB RHOC RIOK3 RND3 ROMO1 RPN1 RPS21 RPS27L RPS29 RRBP1 RSL1D1 S100A10 S100A11 S100A16 S100A6 SAT1 SCAF11 SCD SCP2 SEC31A SELENOP SENP6 SERP1 SERPINB6 SEZ6L2 SKAP2 SLC12A2 SLC40A1 SLK SOX9 SP100 SPATS2L SPINT2 SQSTM1 STAT3 SYAP1 SYNGR2 TAF1D TAX1BP1 TBL1XR1 TCF7L2 TENT5A TFPI TM9SF2 TM9SF3 TMBIM6 TMEM256 TMF1 TMT1A TNFRSF12A TOB1 TOMM20 TPD52L1 TPM3 TPT1 TRAM1 TSPAN13 TSPAN3 TSPAN6 TSTD1 TTR TUBA1C TXNIP UACA UBXN4 UGCG UQCRQ USO1 VEGFA WASL XBP1 YBX3 YME1L1 YTHDC1 ZC3H13 ZFP36 ZFP36L1 ZFP36L2
Column: 41467_2022_30968_MOESM10_ESM.xlsx-Non-cell_type_specific_genes-CC11_301_genes
Caption: genes for each cell-type clusters into a set of cell type-specific genes (ranging from 4**7**)  Supplementary Data 7

Genes (20): ALDOA ASPHD1 BOLA2B CDIPT CORO1A INO80E KCTD13 KIF22 MAPK3 MAZ PAGR1 PPP4C PRRT2 SEZ6L2 SLX1B SULT1A4 TAOK2 TLCD3B TMEM219 YPEL3
Column: 41467_2022_30968_MOESM18_ESM.xlsx-16p11_2_GeneScores_-_Quadrato-Unnamed_0; 41467_2022_30968_MOESM18_ESM.xlsx-16p11_2_GeneScores_-_Tanaka-Unnamed_0; 41467_2022_30968_MOESM17_ESM.xlsx-16p11_2_GeneScores_-_Quadrato-Gene; 41467_2022_30968_MOESM17_ESM.xlsx-16p11_2_GeneScores_-_Tanaka-Gene; 41467_2022_30968_MOESM16_ESM.xlsx-Percentiles_-_16p11_2-Gene
Caption: as high-confidence candidate driver genes with FDR ≤ 0.05 (Fig. 3G, Supplementary Data 14, **15**)  Supplementary Data 15

Genes (615): ABHD11 ABHD14B ACBD5 ACHE ACOT7 ACSS1 ACTA1 ACTC1 ACY1 ADAMTS9 AFMID AFP AGR2 AGT AHSG AK4 AKIP1 AKT3 ALB AMBN AMBP AMT ANAPC11 ANAPC15 ANKRD28 ANKRD66 ANP32E ANTKMT ANXA3 AP1M2 APBA2 APBB2 APOA1 APOA2 APOA4 APOC3 ARHGAP12 ARHGAP19 ARHGEF1 ARL4A ARMC9 ARPC4 ASH2L ATG101 ATP11A ATP11C ATP6V0C AURKA AURKAIP1 B4GALT2 BACC1 BLOC1S5 BMF BNC1 BST2 C19orf33 C1QA C1QB C1QC C7orf25 C8orf58 CA12 CACNB3 CALD1 CAMSAP2 CAP1 CAPS CAPSL CARD19 CARMIL1 CCK CCM2 CCNO CCP110 CCSER2 CD46 CD68 CDC25B CDH3 CDK6 CDKL5 CEBPD CELF4 CEND1 CENPK CENPU CFAP126 CFAP144 CFAP45 CFAP95 CFL2 CFLAR CGA CHCHD10 CHCHD2 CHD4 CHGA CHL1 CHLSN CHN1 CHPF CHST12 CHST8 CIMAP3 CIMIP1 CIMIP2B CIMIP5 CKAP2 CKM CLASRP CLCN2 CLDN6 CLDND1 CLK1 COL15A1 COLEC12 CPLX2 CPNE1 CPS1 CPZ CRISPLD2 CRLS1 CRYAA CRYAB CRYBA1 CRYBB1 CTHRC1 CTNND2 CUL4A CYREN CYTL1 DAPL1 DBNDD1 DBNL DEDD2 DEPDC1B DES DHRS4L2 DICER1 DIDO1 DKK1 DMAC2 DMPK DNASE1L1 DNLZ DNM1 DNM1L DPF1 DPP3 DPPA4 DRC9 DRD2 DSC2 DSC3 DSN1 DSP DYRK1B E2F6 EFEMP1 EFHD1 EIF4ENIF1 ELF1 ELF4 ELMOD1 EMID1 EML3 EMX1 EPB41L3 EPCAM EPHX2 EPYC ERC1 ESRRA F13A1 FAAP20 FABP1 FAM110A FAM120B FAM131A FAM133B FBXO7 FCER1G FGA FGF13 FGFR1 FILIP1L FKBP11 FKRP FLT1 FMOD FMR1 FN1 FOLR1 FOXG1 FOXM1 FOXO3 FOXRED2 FRZB FST FUS FXYD1 FXYD5 FZD5 GABRP GAS2L1 GBX2 GFPT2 GJC1 GLIPR1 GLRB GMPR2 GNG8 GNRH2 GOPC GPAM GPR161 GRAMD2B GRIA2 GSTA1 GSTM4 GUK1 H1-1 H3-3A H3C3 H3C6 H6PD HAND1 HAND2 HBA1 HBA2 HBB HDHD5 HILPDA HIPK3 HOATZ HOXA2 HOXA5 HOXB2 HOXB4 HOXC4 HOXC5 HPCAL1 HS6ST2 HSPA6 HSPB6 HTR2C IAH1 ICAM2 IFTAP IGFL2 IL11RA INCENP INTS14 INTS9 IP6K2 IRAK1 IRX1 ISG15 ISLR2 ISOC2 ITGB6 JDP2 KANSL3 KATNAL1 KCNJ13 KCTD15 KDR KHNYN KIAA1586 KIF2C KLC2 KLHL41 KRT17 KRT18 KYAT1 L1CAM LAPTM5 LARP6 LCLAT1 LCN15 LDHA LETMD1 LFNG LGALS2 LHX9 LIFR LIN28A LIN7A LLGL2 LONP1 LRP12 LRRC32 LRRC61 LRRN4 LY6H LYAR MAFF MAFG MALT1 MAN1A1 MAP2K3 MAP3K4 MARF1 MBD1 MED15 MEMO1 MEST METTL23 MGST1 MIA MID1IP1 MIER3 MINK1 MME MMP2 MMP9 MPG MPP2 MPST MRPL55 MT1G MT1H MT1X MT3 MTERF1 MTERF2 MTNAP1 MTRR MVK MVP MYBPH MYEF2 MYH3 MYL1 MYL11 MYL4 MYL7 MYO1B MYO1C MYO9B MYOG NAA60 NADK NCOA3 NDNF NDRG2 NDUFAF3 NDUFC1 NEIL2 NEUROG2 NFIL3 NFXL1 NHSL3 NICOL1 NMRK2 NNAT NNT NPNT NPPC NPY NRP1 NUDT22 NUMA1 NUMBL OGFRL1 OLR1 OPRL1 OSBP2 OSR1 PAAF1 PANK2 PAPOLA PARD6A PC PCBP4 PCCA PCDH9 PCDHA4 PCDHGA10 PCDHGB4 PCP4 PDCD6 PDE1A PDE9A PDXDC1 PENK PEX2 PGF PHACTR3 PHTF2 PHYHD1 PIERCE2 PITPNB PITX2 PKD1 PLAGL1 PLCL2 PLSCR3 PODXL POLL PPHLN1 PPM1B PPP1R17 PPP2R2D PPP6R3 PRICKLE1 PROM1 PRR29 PRR4 PRR5 PRSS23 PRSS35 PSIP1 PSMB10 PSMC3IP PTCD2 PTK2B PTK7 PTPN5 PTPRK PTPRN2 PTX3 PUF60 QTMAN RAB34 RAB5B RABEPK RAP1GAP RASSF8 RBM3 RBMS3 RBP2 RBP4 RBPJ RBSN RCAN1 RCBTB2 RCHY1 REEP1 RELN REX1BD RFFL RFLNA RFX4 RGMA RGS19 RGS4 RIC1 RIIAD1 RNASE1 RNF14 RNF145 RNF146 RNF182 RNF214 ROBO2 RORB RPP40 RPS10-NUDT3 RPS6KC1 RRAD RSRC1 RSRP1 RWDD3 S100A1 S100A9 SCAF4 SEC31A SEMA3B SEMA4B SEPTIN9 SERPINA1 SERPINA6 SH3GL1 SH3GL3 SH3KBP1 SH3YL1 SIGMAR1 SIX6 SKIL SLC13A4 SLC16A3 SLC16A6 SLC26A6 SLC29A4 SLC2A3 SLC35B3 SLC38A1 SLC39A12 SLC40A1 SLC52A2 SLN SLPI SMAP1 SMARCA4 SMARCC2 SMARCD3 SMIM19 SMOC1 SNX14 SP1 SPG21 SPHK1 SPINK1 SPINT1 SPMIP6 SPOCK3 SPON2 SPP1 SPRR2F SRPX ST3GAL4 ST6GALNAC6 STARD4 STK25 SUOX SYN1 SYTL1 TAF13 TBC1D14 TBC1D7 TBX20 TBX3 TCAIM TCF21 TEKT1 TFF1 TGFB1I1 TGIF2 TGIF2-RAB5IF TJAP1 TJP1 TLE2 TMC6 TMEM127 TMEM169 TMEM177 TMEM216 TMEM250 TMEM80 TMEM91 TMEM9B TNIP1 TNNC1 TNNC2 TNNI2 TNNT1 TNPO2 TNS2 TOMM40 TPCN1 TRNP1 TRPM3 TSPAN4 TSPAN9 TSSC4 TTR TUBB4A TUBGCP4 TYROBP TZMP1 UBE2E3 UBE2W UBXN11 UHRF1 ULK3 UMAD1 VAMP5 VAMP8 VCAM1 VSX2 VTCN1 WDR38 WDR86 WDSUB1 WFIKKN2 WFS1 WIPF1 WNT5B WNT7A WTAP WWTR1 YTHDF2 YTHDF3 YY1AP1 ZC4H2 ZCCHC10 ZCCHC7 ZDHHC4 ZFAND1 ZFAND5 ZFP64 ZFX ZFYVE16 ZFYVE19 ZNF133 ZNF143 ZNF181 ZNF213 ZNF219 ZNF227 ZNF254 ZNF281 ZNF408 ZNF441 ZNF550 ZNF587 ZNF610 ZNF700 ZNF746 ZNG1A ZSCAN26 ZSCAN9 ZWILCH ZYX
Column: 41467_2022_30968_MOESM8_ESM.xlsx-Outlier_transcripts_intra-Gene
Caption: We differentiated cerebral organoids using the 2**5**  Supplementary Data 5

Genes (651): ABCA4 ACTC1 ACY1 ADAMTS1 ADCY1 ADGRA2 AEBP1 AFP AGR2 AHSG AKAP14 AKR1B10 ALB ALDH1A1 AMBN AMBP ANAPC15 ANKRD66 ANP32E ANXA1 ANXA11 ANXA3 ANXA4 ANXA8 ANXA8L1 AP1S2 APOA1 APOA2 APOA4 APOC3 APOE APOH AQP1 ARHGDIB ARMC3 ARPC4 ARRDC4 ARSI ARX ATG13 ATOH7 ATP11C ATP1A2 ATP2B3 BAIAP3 BAMBI BCAM BCAN BEX5 BGN BHLHE22 BMP4 BMP7 BNC1 BRINP3 BST2 C11orf87 C1QA C1QB C1QC CA12 CA2 CA8 CADM1 CALB1 CALB2 CALY CAMKV CAPG CAPS CAPSL CARTPT CAT CAVIN1 CCDC74B CCK CCL2 CCNB2 CCNO CD248 CD302 CD46 CDC42EP5 CDH1 CDH3 CEBPD CFAP126 CFAP144 CFAP276 CFAP45 CFAP47 CFAP52 CFAP77 CFAP90 CFAP95 CFI CHCHD2 CHL1 CHN1 CHRNA3 CIBAR2 CIMAP1B CIMAP3 CIMIP1 CIMIP2B CIMIP5 CLDN1 CLDN3 CLDN4 CLDN5 CLDN6 CLIC6 CLXN CNTNAP4 COL14A1 COL15A1 COL16A1 COL18A1 COL1A1 COL21A1 COL2A1 COL3A1 COL4A5 COL4A6 COL5A1 COL5A2 COL6A3 COL8A2 COL9A1 COL9A3 COLEC12 COMT COPZ2 COXFA4L2 CP CPED1 CPLX2 CPNE1 CPS1 CPXM2 CPZ CREB3L1 CRIP1 CRISPLD2 CRYAA CRYAB CRYBA1 CRYBB1 CRYZ CSPG5 CTHRC1 CTSF CTSH CXCL14 CYB5R2 CYBA CYP1B1 CYP26B1 CYP27A1 DAPL1 DAW1 DCN DCT DCX DDR2 DDX3Y DES DIDO1 DIO3 DIRAS2 DKK1 DKK2 DLK1 DMRT3 DMRTA2 DNAI3 DPP4 DRC1 DRC12 DRC9 DSC2 DSC3 DSG2 DSP DYNLRB2 EBF3 ECEL1 ECRG4 EDNRB EFEMP2 EFHC2 EGR1 EIF1AY EMC10 EMILIN1 EML3 EMP3 EMX1 EMX2 ENC1 ENHO ENPP2 EPAS1 F13A1 FABP1 FABP7 FAM107A FAM181B FAM216B FAM81B FBLN1 FBLN2 FBXW9 FCER1G FCGRT FEZF2 FGA FGB FGF13 FGG FKBP11 FLT1 FMOD FN1 FOLR1 FOS FOXG1 FOXJ1 FRRS1L FSTL5 FXYD1 FXYD5 FZD10 FZD5 FZD8 GABRA3 GABRG2 GABRP GAD1 GALNT10 GALNT17 GATA5 GATA6 GBX2 GDF15 GDF5 GJA1 GLMP GLRA2 GMPR GNG11 GNG8 GNRH2 GPNMB GPR12 GPX3 GPX8 GRAMD2B GRM3 GSKIP GSTA2 GSTM1 GSTT1 H1-1 H2BC3 H3-3A H3C3 H3C6 H4C6 HAND1 HAND2 HAS2 HBA1 HBA2 HBB HMGA2 HOATZ HOXA2 HOXA4 HOXA5 HOXB3 HOXB4 HOXB5 HOXC4 HOXC5 HPCA HPN HRC HS6ST2 HSD17B2 HSPB7 HSPB8 HTR2C IAH1 ICAM2 IFI30 IFITM1 IFITM2 IGF2 IGFBP3 IGFBP7 IGFL2 IL6R IL6ST INPP5F IRAK1 IRX1 ISG15 ISLR ISLR2 ISM2 ITGB6 ITM2A ITPKB JUNB KCNJ13 KCNK1 KCNMA1 KDELR3 KDM5D KDR KRT18 KRT19 KRT8 L1CAM LAMP5 LARGE1 LCN15 LDLRAP1 LGALS2 LHX1 LHX2 LIN28A LMCD1 LMX1A LOXL1 LPL LRRC23 LRRC32 LRRC3B LRRC46 LRRC4B LRRC61 LRRN3 LRRN4 LSR LUM MAN1A1 MAP2 MAPK15 MASP1 MEST METTL23 MFAP2 MFAP4 MGP MGST1 MITF MME MMP2 MMP24 MMP9 MORN5 MPPED1 MPZ MRC2 MSX1 MSX2 MT1E MT1G MT1H MT1X MT2A MT3 MTLN MXRA8 MYL1 MYL11 MYL4 MYL7 MYL9 MYRF NCAN NCCRP1 NDNF NEUROD2 NEUROD6 NEUROG2 NFIB NHERF1 NID2 NLGN4Y NMRK2 NNAT NPNT NPY NQO1 NTRK2 NTS OAF OGDHL OGFRL1 OGN OLFML2A OLFML3 OLIG3 OLR1 OSBP2 OSR1 OTX2 PAAF1 PACRG PAK3 PALMD PARM1 PARVB PAX3 PBX3 PBXIP1 PCDH9 PCDHA4 PCDHB5 PCDHGA10 PCDHGB4 PCDHGC3 PCOLCE PCP4 PCP4L1 PCSK1N PDE1A PDGFRB PENK PGM5 PHACTR2 PHACTR3 PID1 PIERCE1 PITX1 PITX2 PKP2 PLAT PLBD1 PLIN2 PLOD2 PLP2 PLS3 PMCH PMEL PMP22 PODXL POSTN POU3F2 POU3F3 PPP1R14C PPP1R3C PPP2R2B PPP6R3 PRKAR1B PRND PROM1 PRPH PRR29 PRSS35 PSRC1 PTK2B PTK7 PTN PTPRK PTPRN2 RAB31 RAB34 RAB36 RAB3C RAC2 RALYL RARRES2 RBM47 RBP1 RBP4 RDH10 RFX4 RGMA RGS4 RGS5 RIBC2 RNASE1 ROBO3 ROPN1L RORB RPS4Y1 RRAD RSPO2 S100A10 S100A11 S100A14 S100A9 SAXO4 SCG2 SCRG1 SDC4 SEC31A SELENBP1 SELENOP SERPINA1 SERPINA6 SERPINB9 SERPINE3 SERPINF1 SEZ6 SFRP2 SH3GL2 SHISA2 SIX6 SLC13A4 SLC16A10 SLC16A6 SLC17A8 SLC1A3 SLC1A6 SLC2A12 SLC34A2 SLC39A12 SLC40A1 SLC4A5 SLC5A6 SLC6A1 SLC7A7 SLC7A8 SLIT3 SLN SLPI SMAP1 SMIM1 SMIM5 SMTNL2 SNAI2 SNAP25 SNCB SNTB1 SOCS3 SOD3 SOSTDC1 SOX10 SOX3 SPA17 SPAG6 SPAG8 SPARCL1 SPEF1 SPINK1 SPMIP6 SPOCK2 SPOCK3 SPON2 SPP1 SPRR2F SST STOML3 STRA6 STRIP2 SULF1 SULT1A1 SYT3 TAC1 TAC3 TACR3 TAFA5 TAGLN TBR1 TBX2 TBX20 TCEAL2 TCEAL5 TCF21 TCTN1 TEKT1 TEKT2 TF TFF1 TFPI2 TGFB1I1 TGFBI TGFBR3 TGM2 TIMP1 TIMP3 TINAGL1 TMBIM1 TMEM151B TMEM176A TMEM231 TMEM37 TMEM72 TMEM88 TNFRSF12A TNIP1 TNNC2 TOMM40 TOP2A TPBG TPD52L1 TPM2 TPPP3 TPX2 TRIM4 TRIM67 TRPM3 TSPAN4 TSPYL5 TSTD1 TTR TYROBP TYW3 UBXN10 ULK3 UPK3BL1 USP9Y VAMP8 VCAM1 VGLL3 VSX2 VTCN1 VTN VWA5B1 WDR38 WFIKKN2 WIF1 WNT4 WNT5B WNT7A WNT7B XRCC4 ZCCHC12 ZFYVE16 ZIC1 ZIC4 ZMYND10 ZNF302 ZNF433 ZNF440 ZNF441 ZNF474 ZNF486 ZNF558 ZNF585A ZNF595 ZNF626 ZNF700 ZNF71 ZNF737 ZNF844
Column: 41467_2022_30968_MOESM8_ESM.xlsx-Outlier_transcripts_inter-Gene
Caption: We differentiated cerebral organoids using the 2**5**  Supplementary Data 5

Genes (11): CYFIP1 GABRB3 HERC2 NDN NIPA1 NIPA2 OCA2 SNRPN SNURF TUBGCP5 UBE3A
Column: 41467_2022_30968_MOESM16_ESM.xlsx-Percentiles_-_15q11-13-Gene
Caption: that are differentially co-expressed in the critical cell types associated with 16p11.2 deletions or 15q11–**13**  Supplementary Data 13

Genes (7): CYFIP1 ELAVL2 MYL6B NAP1L5 PCDHGB6 RPS14 TUBGCP5
Column: 41467_2022_30968_MOESM19_ESM.xlsx-16p11_2_SetA_and_15q11-13-Genes
Caption: We compared the differentially expressed genes with FDR ≤ 0.05 between the **16**  Supplementary Data 16

Genes (5): CTNNA2 ELAVL2 NAP1L5 PCDHGB6 RPS14
Column: 41467_2022_30968_MOESM19_ESM.xlsx-16p11_2_SetP_and_15q11-13-Gene
Caption: We compared the differentially expressed genes with FDR ≤ 0.05 between the **16**  Supplementary Data 16

Paper: PMC9187732 (part 2 of 2)
